Paper: PMC11566181
Source: Rummagene, which extracts columns of genes from supplementary tables. Genes are given as human symbols even where the study used another organism, and not in the table's order.

Column: 12935_2024_3555_MOESM2_ESM.txt--Gene
Genes (21): ACTN3, EMB, HAGH, HIF1A, LDHA, LDHC, LDHD, MRS2, PARK7, PER2, PFKFB2, PNKD, SLC16A1, SLC16A3, SLC16A7, SLC16A8, SLC25A12, SLC5A12, SLC5A8, TIGAR, TP53
